Paper: PMC2788384
Source: Rummagene, which extracts columns of genes from supplementary tables. Genes are given as human symbols even where the study used another organism, and not in the table's order.

Column: 1471-2164-10-S3-S30.nxml--Gene_Symbol
Caption: pathway, shown in Figure 6. The proteins in this pathway are listed in Table **4**  Cholesterol biosynthesis pathway. This table lists the proteins that are the constituents of the cholesterol biosynthesis pathway (Figure 5E). Column 1 gives the uniprot identifier, column 2 the short gene description, column 3 the gene symbol and column 4 highlights the features of this protein, including whether or not it is a HIV-1, siRNA or drug targetHMGCS1MVKSQLELSSPMVKMVDGGPS1FDFT1
Genes (8): FDFT1, GGPS1, HMGCS1, LSS, MVD, MVK, PMVK, SQLE
